Paper: PMC8604890
Source: Rummagene, which extracts columns of genes from supplementary tables. Genes are given as human symbols even where the study used another organism, and not in the table's order.

Column: 10875_2021_Article_1086.nxml--Gene
Caption: diagnosis of CMC, targeted panel sequencing allowed us to make a genetic diagnosis in **2**  Detected mutations in CMC patients: summary of detected disease-causing variants and clinical presentation of patients. Hom, homozygous; het, heterozygous; hemi, hemizygousAIRECARD9CARD9*IL12RB1IL17RAIL17RA*STAT1STAT1*STAT3
Genes (6): CARD9, STAT1, AIRE, IL12RB1, STAT3, IL17RA
